Paper: PMC10238188
Gene lists read by software from the paper's tables and supplementary files (Rummagene). Names were converted to human gene symbols, whatever the organism studied; row order is not kept.

Column: ADVS-10-2206623-s001.pdf-3-PCW
Caption: 93527 single‐cell transcriptomes were collected with a median of 2209 genes per cell (Tables **S1**)  Supporting Information  Click here for additional data file
Genes (11): CRCP, NPC1, NPC2, POLR3A, POLR3B, POLR3C, POLR3D, POLR3E, POLR3F, POLR3G, POLR3H
